Paper: PMC3887006
Gene lists read by software from the paper's tables and supplementary files (Rummagene). Names were converted to human gene symbols, whatever the organism studied; row order is not kept.

Column: pone.0084955.s002.xlsx-Clusters_of_regulators_GSE4183-Regulator
Caption: SNEA analysis revealed total 1214 expression regulators which were grouped in 28 clusters (**Table S1**)  Identified clusters of regulators for GSE4183 dataset. Column description: Regulator – name of identified regulator (from Resnet database). Cluster # – number of cluster to which regulator is assigned. Is transcription factor – whether identified regulator is a transcription factor.(XLSX)  Click here for additional data file
Genes (975): NRTN, ECE1, CXCL13, HOXA13, KL, DEFB103B, CD14, SERPINC1, LTA, ADCYAP1R1, RGS2, PRDX5, IGHMBP2, AIMP1, ITGB2, BCL10, DIRAS1, CDC20, CYP4A11, PLA2G6, TRIM63, HTR7, NPY1R, HEY1, PTAFR, E2F4, MAP3K11, PTEN, F8, ELN, FOXA2, CMA1, S1PR1, TGM2, TRAF1, SOD3, BDNF, TGFBR2, CAMP, GHSR, PPP2CB, RPAP2, KNG1, GLI1, NFYC, OTP, HBG2, PPY, MEIS1, UMOD, CD70, CTCFL, NR4A1, UCP3, EBF1, POU1F1, WNT1, CARD9, CD1D, NODAL, TGIF1, FOXE1, MBL2, APC, TLE1, PRKD2, P2RY2, GRP, REST, CREM, PPARD, TFF3, F3, DPP4, KLF15, AKR1C3, STAT2, TRAF3, TPSAB1, CRX, FOSB, ADRA1B, ALOX15B, SUPT5H, RAMP1, HMOX1, CCN2, RSPO2, TCF15, TREM1, S100A9, NFATC2, BMP3, ENG, GLP1R, ARNT2, TICAM1, SNIP1, ARRB1, TNFSF9, CSK, PLA2G4A, TLR9, GRK2, SPRY1, SMAD4, LRP2, CASP8, RBM14, SLC2A5, MBP, MAP2K1, BMPR1B, SCARB1, EPHB4, BGLAP, MYBL2, HOXA9, NR4A2, JUND, ADRB3, COL2A1, SDC4, SETD7, IRX4, MXI1, ALDH1A2, TMEM8B, FBLN5, CXCL12, NUDT6, GCK, NFIC, CXCL8, DEFB4A, RGS4, APOA1, GCM1, CX3CL1, F2RL1, IRAK3, PBX2, RHOD, FGF18, GDF11, BDKRB1, TXK, ADAM8, C5AR1, MYOCD, MMP3, MEN1, IL6, TNFSF13B, STAT6, TNFRSF1B, TRAF6, OSCAR, CCL22, DCXR, VANGL1, MMP7, CR1, LTB4R2, LIPG, MMP1, NFKBIB, PDGFA, TFPI, POR, ADM, HIF3A, NFE2L3, TLR6, STAT3, PLP1, IFNL2, PLA2G1B, PKNOX1, TRAF5, PTGER3, LPAR3, TACR1, SAA1, LEFTY2, CLEC6A, PTGER1, INSM1, ITLN1, IARS1, ERG, WNT9A, ELF1, PRKG1, TNFSF15, CX3CR1, IRF9, HEXIM1, HSD11B2, RGN, HSPA9, PITX2, NEUROG3, GMNN, CXCL2, ADAMTSL1, CDK5, FZR1, SERPINA1, IL22, VWF, RBMX, MAGEA3, TIMP1, GJB1, RETN, MAPK3, ARHGEF2, IL6ST, NFYB, COL3A1, DCN, TGFB2, SERPINH1, CCL19, SPHK1, LEPR, TLR2, GCH1, CRHR2, CD81, SHC1, NR2C2, S100A7, FLT1, TADA3, HNF1B, GFAP, MRTFA, VSX2, RARRES2, FOXP2, LPA, EIF4EBP2, PLAAT4, PLEK, IL10, NPSR1, EPX, NEUROD1, NR3C1, CORT, DUSP10, PIK3CB, HOXC13, HBEGF, CITED2, BSG, LAMA1, KLF4, NPAS3, F2R, TLR7, IL6R, ZFP36, NPY, MDK, NMU, SMAD3, ATF7IP, S1PR2, NKRF, OPRM1, MEIS2, IRF4, FEV, SALL4, BMP10, GHRH, MAPK14, FCGR1A, SIK2, TNFRSF11A, HES5, ZNF148, TBXA2R, CELF2, ATOH7, SOSTDC1, NR1I2, IFNL1, P2RX7, PPM1D, HSD11B1, IL7, INHBA, CARTPT, CTBP2, MAOA, BMP15, AKAP13, TF, FOXP1, MEF2A, CRIP1, PROS1, HIVEP2, HOXD13, E2F6, ETV2, WWP2, CCR2, C1QBP, MME, GAB1, KLF2, PDGFRB, PTGS1, AQP1, NCOA2, HDAC3, SFRP2, SMPD1, HSPD1, SIX1, NF1, NELFCD, DKK3, TNFSF10, NKX2-2, IL12B, BCAM, CD274, DGKZ, CD34, CNBP, GRM5, FOXC1, NFKBIA, HNRNPAB, CEBPA, TAF4B, NLRP3, NR5A2, IL5, MMP12, BTC, CCL11, CREBBP, AGER, IL33, RPS6KA1, IL19, S100A8, CSF3, DLX4, CALCA, SHH, CDKN1A, RPS6KA4, PITX3, IL1RN, VTN, AMH, NCOR1, UCN2, TNFRSF1A, GNRH2, MNX1, NR1H4, IL17RB, DROSHA, CYLD, RASGRF1, GAL, ING2, IL11, OSGEP, PRRT2, CD59, FOXF1, MYT1, MSX1, GNAQ, PTMA, SLC6A2, TGFBR1, HLA-DQB1, CCR1, GHRL, TEK, IL21R, MAPK9, HAMP, SCP2, UTS2, CSF2, CTH, LAG3, C3AR1, NOTCH1, FGFR1, PREB, NOS3, PTF1A, CCAR1, ACTN1, CCL5, KAT7, DHX9, SNAI1, ZNF202, WNT4, POU4F3, SPIB, KLK1, SMAD7, SERP1, HTR2C, MAVS, CD46, SHOX2, BMP6, NAMPT, TAF9, ESR2, IL1B, EDN2, SLC26A4, PEG10, NRP2, PDE4D, RNASE2, STAT1, F10, AOC3, LTBR, PDX1, HDAC7, ST14, LSAMP, S100A4, MEPE, PRG2, ADAM17, CGA, SLC30A9, GNA13, CSF1R, NFKBIZ, IL7R, ELF4, RUNX1, C5, APOE, MED14, TNFSF8, RPS6KA5, PYCARD, CRP, EPAS1, TACR2, CCR4, BGN, SELPLG, PDLIM5, IL15, PDGFB, SFTPD, CDC42, CD4, ESR1, PRKCB, CHD4, HPRT1, DBI, ICAM2, DDR2, ANPEP, HMGN1, TLX3, GNLY, PTPRF, S100A12, CSF3R, XCL1, CCNT1, TAC1, SHB, AHR, RELB, NEUROG1, SPI1, SH2B1, ADORA2A, SEMA4D, SPIC, ESRRB, PAX6, PTGDR2, HNF1A, ICAM1, NLRP12, LPIN1, PCSK1, FGFR2, PIAS4, S100A11, IL18BP, IFI16, DMP1, TRIB3, HOXA3, MAFB, TFF2, NR1I3, MAPKAPK2, NPPB, BDKRB2, PAX4, CXCL10, TXNIP, BLNK, HMGCR, MPO, CXCL1, NOD2, HAVCR2, CCK, ICOS, POU2AF1, FSCN1, MMP13, TRPC3, GZMB, CYP2J2, MAP2K4, CDKN2A, RB1, CD8A, TLR4, EPCAM, PDGFD, TNFRSF13B, IKZF1, ANXA1, FGA, PENK, TGFA, SSR1, LPAR2, NTS, RCAN1, NPS, APOA2, DBH, TAF4, TWIST1, TRPV4, ADA, CCL21, AIP, AIM2, NTSR1, PF4, LPL, THBS1, TNFRSF4, LY96, IL27, CA12, NDP, WNK4, RHOB, WNT5B, KHSRP, SFRP1, ORM1, ADRB2, PDE4A, NQO1, ITGA7, VCAM1, POU2F1, ATF6, PCDH11Y, NME1, GFPT1, FOSL1, CYBB, TFAP2C, ALOX5, FOXP3, ETV4, CACNG2, CCL4, RAB27A, DEFA1, KIT, CCL20, SH2B2, TMPO, TNFRSF12A, GGPS1, IHH, IL17RA, IFNA2, HOXA10, DICER1, RUNX3, CR1L, MLN, IRAK2, TMTC3, HRH2, KDM1A, IL2RG, TYMS, IL15RA, ASCL1, CNMD, IL17F, NFKB1, SMO, PROX1, ZBTB33, MYD88, IL18, BCL3, CRH, RXRA, BMP7, FGF1, GLIS3, E2F3, LBP, FASLG, FGF7, SELE, HAND2, HMGB1, NLK, IL1R1, TFAP2B, TLR8, CABIN1, IL1A, SCGB1A1, CDK4, MAP2K7, FOXA1, SP7, ZNF521, GRIN2C, PROKR1, OSM, SAG, ADORA2B, SDC1, RHEB, PAPPA, NTRK3, FGF8, TSLP, THRA, SLPI, TOLLIP, CCND3, ATF3, GPC1, IRF1, HNF4A, CYP2C9, PTGES, CD3E, HR, OTX2, GDF5, IL21, TBK1, IKZF3, TFCP2, MAPK8, CD40LG, PTPN11, FSTL1, SP4, JUP, DNMT3B, MAP3K3, TNFAIP6, PPARA, TBX1, CCL2, SFN, CD72, AZU1, HP, SMPD2, KCNIP2, SPARC, SELP, MSTN, TMSB4X, GH2, CD58, CNTFR, CYP1A1, OLIG2, MEF2C, CCN1, FABP1, ALOX15, ETV1, DDX5, PRKCD, HESX1, FZD5, SMAD2, TNFRSF10A, MYH11, FN1, PTGDS, FOXD1, TAB1, IL2, FASN, REG3A, LBX1, C1QA, LTB, ACHE, JUNB, IRS2, STAT5B, WNT6, MAP2K5, TAL1, AMBP, VSIG4, HOXD10, CPQ, KLF13, MRC1, KLK3, ADIPOQ, BMP4, RIPK2, KLF5, MN1, SLC6A3, DKK2, PKD1, SH2D1A, MC1R, SPP1, FURIN, MAP3K7, CCL25, TGFB1, PDC, EFNB2, ACKR3, CHI3L1, PAX5, HBB, IFNG, ADIPOR1, LTF, NOD1, ROR2, TNFSF14, PLPP1, CDK2, SKI, DLX2, AVPR2, IL13RA2, BCR, SYK, PZP, ENTPD2, BAZ1A, IL32, POU2F2, ABCG5, IL20, LHX8, ATOX1, TTR, LPAR1, BHLHE40, TBXT, SIX5, IL12RB1, ZEB1, ISL1, HSPB6, TLR1, GATA5, CDX1, GCG, PRTN3, FOXA3, TLR5, SLC17A1, TFF1, NTF4, KAT6A, HRH1, PYY, SCT, OXTR, IL4, CD86, ZIC1, CAPRIN1, ZC3H12A, TBX21, POMC, CCL27, IL25, NR1H3, RIGI, F7, IFNL3, NR4A3, APOA4, ITGA2B, IRAK1, CCL17, NOG, IKBKB, SFTPA1, MEF2D, PCSK2, CCL3, DACH1, CSH1, NCF1, TNFAIP1, MOS, DLX5, XPA, HTR1A, CDX2, ABCD2, SLC2A2, FOS, MYLK, PTGER2, RPL10, NFE2, DDR1, FLG, NRL, CD5L, JAK1, GAST, STC1, HTR1B, IL13, PMCH, TNFSF18, F2, PGR, LEP, IFNB1, GATA6, FPR1, ODC1, CEBPD, FOXM1, CXCL9, LIF, CST3, TCF7L2, INPP5D, DDX3X, CRHR1, LOXL1, GADD45B, TIE1, IGF1R, ZFHX3, CDH5, ADCY6, BATF3, TIRAP, TNFSF12, ICOSLG, PRKCA, TLR3, EHF, TNF, TNC, TRPM2, PRLR, CCR5, MSR1, POU3F1, COL4A3, CD69, MPL, ACVR1B, SELL, AQP2, CSPG4, ELANE, ITGAV, ENO2, MCHR1, IL4R, NR0B1, FOXD4L1, ZEB2, GLB1, TRAP1, FCER1G, FPR2, TNFRSF13C, ATAD2, PADI2, PLG, IL10RA, CD40, CRTC1, MAPK13, CDK7, NPPA, GDF2, HCRT, NEUROG2, AIF1, KRT18, IL17A, PSMD4, FADD, MACROH2A1, NR1H2, SIX3, GAD2, PGF, PLCG1, MAP2K3, MAP3K8, HES6, POU3F4, LTO1, PTGER4, EIF2AK2, TCF20, CLEC5A, PI3, CLEC7A, CEBPB, P2RY6, KDR, ACE, CD2, TLE4, WNT3A, BACH2, MAP1A, HOXA2, NR0B2, CXCR4, MYB, PAX7, LGALS3, IL9, SLC10A2, BTLA, FGF4, GLI3
